Paper: PMC12411525
Gene lists read by software from the paper's tables and supplementary files (Rummagene). Names were converted to human gene symbols, whatever the organism studied; row order is not kept.

Column: fcell-13-1665313.nxml-TABLE_1-Subgroup
Genes (14): FBXO3 FBXO21 SIRT1 UFL1 SYVN1 FBXO6 ITCH TRIM59 SMURF1 TRIM8 SMURF2 TRIM14 RNF125 HECTD1

Column: fcell-13-1665313.nxml-TABLE_1-Name
Genes (8): WWP2 OS9 FBXW7 CBLB NDP TRIM14 JAG1 MMP14
